Paper: PMC4429043
Source: Rummagene, which extracts columns of genes from supplementary tables. Genes are given as human symbols even where the study used another organism, and not in the table's order.

Column: NIHMS635275-supplement-supplement_1.pdf-1-LOX
Caption: affected by IL-13 during the course of stimulation (p < 0.05, Figure 1A and **Suppl. Table 1**)
Genes (50): TSPAN3 SLC17A5 MFHAS1 CEP72 RUNX2 PRR16 SERPINB13 STEAP1 THBS1 EN2 CTSC P2RY11 SLC45A4 LRRC24 ANOS1 SLC9A3 NBL1 SMARCAD1 SYNPO GRK5 SERPINE2 TLE1 CLIP4 MAOA PLD6 PRDM1 RNF144A ELAVL2 DENND4A TPPP DUOXA2 SLC16A9 ST3GAL1 NABP1 NCF1 ABCG1 MPPED2 CHN1 SACS SOX6 GLS ITGB6 LGR6 CRMP1 AREG EXOSC5 PLK2 ADAM23 SOX2 USP54

Column: NIHMS635275-supplement-supplement_1.pdf-3-FAS
Caption: affected by IL-13 during the course of stimulation (p < 0.05, Figure 1A and **Suppl. Table 1**)
Genes (50): EIF4E3 NEDD4L SORL1 TMPRSS4 GFPT1 TMTC3 WDR47 TLN2 PLA2R1 CLASP1 EGR2 RCBTB1 AMIGO2 URB2 TBC1D4 NPM3 FGF2 AHR SFXN4 SCMH1 HS6ST2 GNL3 APOL6 RFLNB EIF4EBP1 ARID5B RRP12 OSMR UGDH IARS1 BOP1 ITGB8 PALM2AKAP2 NDFIP2 CAD SCARB1 GALNT7 ARL4C AIMP2 GTF3A KTN1 PRKX AKAP1 CERS6 LRRC8C ADAMTS15 NKX1-2 NFAT5 ARHGAP21 C21orf91

Column: NIHMS635275-supplement-supplement_1.pdf-4-LONP1
Caption: affected by IL-13 during the course of stimulation (p < 0.05, Figure 1A and **Suppl. Table 1**)
Genes (50): DKC1 CDKN2AIP PKP2 CDC45 NFIL3 LRRC8D NEDD9 TNC RIGI GPATCH4 STK10 SECTM1 TEX2 MAN2A1 SERPINB6 CCDC71L SOWAHC ITGA2 STC2 NFIB NAV2 ASNS SOAT1 CAT THNSL1 UTP4 SOX12 RBMS1 TNS4 THBD LARS1 RBM47 NOLC1 RUNX1 TOX TNIK DENND4C EHF LRRC8B HS3ST3A1 MCF2L TENM2 IRF1 GTF2A2 ARHGEF37 SERPINB10 FAM110C IPO4 ZNF655 TACC1

Column: NIHMS635275-supplement-supplement_1.pdf-5-ODZ3
Caption: affected by IL-13 during the course of stimulation (p < 0.05, Figure 1A and **Suppl. Table 1**)
Genes (50): NRP1 GCNT1 ARID3B SUSD6 CYP1B1 DUOXA1 DIAPH2 GIT1 GJB6 EMB ELK3 PTPN4 CEMIP CD59 ZFP36L2 CHST11 KLF6 IFIT3 PRR15 BMAL2 NAB1 ARK2N RFFL PTAR1 MECOM SH3RF3 TMEM45B LGR4 DUOX1 PITRM1 ABL2 GPRC5A TSC22D1 CNTN1 SLC22A4 UAP1 ZNF365 LRP12 TLE3 RTKN2 TSPAN15 ATXN1 MTM1 SPINT2 EXOC3 ACKR3 PRSS3 IFIT5 ERRFI1 KCTD12

Column: NIHMS635275-supplement-supplement_1.pdf-6-NRP2
Caption: affected by IL-13 during the course of stimulation (p < 0.05, Figure 1A and **Suppl. Table 1**)
Genes (51): UBE2H PRAG1 TFAP2C ITPRID2 ABHD4 SLC26A2 IRS2 MYO1B NFIA EFHD2 CXCL1 TMEM40 KCNJ15 SH3PXD2A NT5E CXCL2 RGS2 STRADA IL33R KLF5 GNG4 SPHK1 P4HA2 FOXO3 TRERF1 PTPRK KCNK6 ADM SNX29 LY6K DUSP6 SSX2IP GDA FZD10 CA13 UNC5B AHRR B4GALT4 EZR RETREG1 TUFT1 DDIT4 TPBG SREBF1 CD47 SFXN5 DENND2B NID1 GPCPD1 NPNT LITAF

Column: NIHMS635275-supplement-supplement_1.pdf-8-SKIL
Caption: affected by IL-13 during the course of stimulation (p < 0.05, Figure 1A and **Suppl. Table 1**)
Genes (51): KIAA0513 PHLDA3 IRX4 IER5 PDLIM7 MKNK2 IER3 FOXF2 MTURN ULK1 PLXNA2 TUBB6 CD82 SIPA1 TP53I11 LTB4R ARTN KRT6B TCAF2 CTSD DOK4 TUBB4B RHOB NHERF1 CTSH CYP26B1 APOBEC3B SMAD3 CALR GLTP CDC42BPG KIF26A ABCC2 PDZD2 PPP1R13L C6orf132 PIM1 CLCA2 CCND1 AGR2 GJB5 KLK6 INAVA SLC1A3 ARHGEF16 PPP1R14C TMEM54 PDGFA ARHGEF3 NFKBIA SFN

Column: NIHMS635275-supplement-supplement_1.pdf-9-FOSL2
Caption: affected by IL-13 during the course of stimulation (p < 0.05, Figure 1A and **Suppl. Table 1**)
Genes (51): SERPINB8 MISP SLC16A3 TUBA4A KLK8 PLAU CAMK2G HSPA1A LPAR5 KLHL2 MEF2A FXYD3 CA2 ZMIZ1 CCDC80 CDC42EP4 ELFN2 SQOR POLD4 TGFBR2 PITPNM1 YPEL3 BMP1 S100A2 ATP1B3 IL6R MVK HSPA1B ZC3H12A ADIRF HRH1 ZNF185 DUSP9 EVPL GAS2L1 USH1G FAABTP PPFIBP2 RAP2B IGFBP2 JUN ACOT11 CSRP2 MBOAT2 DENND3 CALHM2 PLEC PTTG1 KCTD11 MDFI RIN1

Column: NIHMS635275-supplement-supplement_1.pdf-10-JUNB
Caption: affected by IL-13 during the course of stimulation (p < 0.05, Figure 1A and **Suppl. Table 1**)
Genes (51): HIVEP1 TNFRSF12A SMTN GRB7 S100A4 RTN4R HSPB1 RHOV RHOBTB3 TYMP KLF10 MYORG ARHGAP29 CAPNS2 OLFML2A TUBG2 PCDH7 RGCC KRT13 TRAPPC14 PTPRJ C1orf116 EPAS1 EPHB3 MARCKS HOXC13 PLA2G4B DKK1 EFNB1 ATP2B4 PLEKHA6 CLDN1 B3GNT3 NECTIN4 RHOD MTSS1 KRT19 GRHL3 MYEOV ID3 MATN2 COL5A2 DLL1 TSPAN1 DSC3 EPHA4 SMAD7 SOX7 CMKLR2 TP53INP1 IGFBP6

Column: NIHMS635275-supplement-supplement_1.pdf-11-DUSP1
Caption: affected by IL-13 during the course of stimulation (p < 0.05, Figure 1A and **Suppl. Table 1**)
Genes (51): AFAP1L2 NRARP ARHGEF4 DUSP5 ADAMTSL4 NGEF CLCF1 ARVCF ATOSB FN1 PRSS23 MMP12 SPON2 FOXC1 NDRG1 ALDH3A1 PRRX2 SERPINB5 FOS BTG2 MICALL2 KRT4 AHNAK2 GPR87 ADAMTSL5 SERTAD1 TUBB2A SCLY MMP17 FGFBP1 PLCD3 KCNN4 TIPARP NTSR1 RAB27B ARHGAP25 SEMA4B FOXO1 SIK1 BCAR3 FABP5 PLCD1 EPS8 MEGF6 KRT15 BDKRB2 NOTCH3 PLAUR PFKFB3 PTAFR RIPK4

Column: NIHMS635275-supplement-supplement_1.pdf-12-SCO2
Caption: affected by IL-13 during the course of stimulation (p < 0.05, Figure 1A and **Suppl. Table 1**)
Genes (50): CD24 KLF7 N4BP3 WNT9A AKR1C1 NUAK2 NCF2 TRNP1 KCNJ12 FOXN1 CDKN1C DUSP10 P2RY2 APCDD1 WNT10A CD68 COXFA4L3 TNNT3 CAMKK1 AKR1C3 CFB CRABP2 KRT16 KLK11 CXXC5 EPHB6 GADD45B KRT17 ALS2CL MN1 POLR2J3 IL1B GPR153 ZNF750 MXRA5 GPC1 DSC2 CDKN1A NET1 PPP2R2C PTGES HES2 GABRE SCEL BNC1 FSTL3 SP6 GJB4 GRHL1 OTUD1

Column: NIHMS635275-supplement-supplement_1.pdf-13-DLX3
Caption: affected by IL-13 during the course of stimulation (p < 0.05, Figure 1A and **Suppl. Table 1**)
Genes (51): BDKRB1 IL11 RASA4 TGM1 NR4A1 MAFB IRS1 GPER1 IER5L EVPLL FLRT2 KLK10 GDPD2 NBPF11 CACNG4 FGFR3 HPGD ALPG DLX5 NMNAT2 PLAT CYP27C1 LRATD1 KLK13 PHLDA2 BMF ZNF703 VSIR CRIP2 HR ACHE AKR1C2 L1CAM CRYBG2 MSX2 INHBA IGF2 SNCG KRT14 NIPAL4 FIBCD1 MMP10 LYPD3 ULBP3 LETM2 GATA2 FXYD6 METRNL EDIL3 PTGS2 MGLL
